Paper: PMC8326228
Gene lists read by software from the paper's tables and supplementary files (Rummagene). Names were converted to human gene symbols, whatever the organism studied; row order is not kept.

Column: main.nxml--Gene
Caption: treatment targets. In this section, we want to discuss 3 promising examples. In addition, **Table 1**  CAD Genes Associated With CAD and Lipid Phenotypes in GWASs That Are Used as Therapeutic TargetsAPOC3ANGPTL3/4PCSK9LPANPC1L1HMGCR
Genes (5): NPC1L1, LPA, APOC3, HMGCR, PCSK9
